Source: Rummagene, which extracts columns of genes from supplementary tables. Genes are given as human symbols even where the study used another organism, and not in the table's order.

Genes (6): TLR4, IFNG, IL6, TLR2, TNF, ALB
Column: vetsci-10-00350.nxml--Genes; vetsci-10-00350.nxml--Targets
Caption: binding is relatively stable. The combination of energy for molecular docking is shown in **Table 2**  Molecular docking score of origanum active components and targetsTNFALBTLR4IL-1βTLR2IL-6IFNGMyD88

Paper: PMC10223180
